Gene lists read by software from the paper's tables and supplementary files (Rummagene). Names were converted to human gene symbols, whatever the organism studied; row order is not kept.

Genes (14): CYP11A1, HAS2, CYP19A1, NFE2L2, PTX3, MOS, GAPDH, HSD17B1, TNFAIP6, CAT, HMOX1, SOD2, CDK1, GDF9
Column: mmc1.docx-3-Gene

Paper: PMC12550290
